Source: Rummagene, which extracts columns of genes from supplementary tables. Genes are given as human symbols even where the study used another organism, and not in the table's order.

Genes (17): RPS25, RPS15, RPS24, RPS13, RPS16, FAU, RPS20, RPS28, RPS27, RPS23, RPS18, RPS19, RPS29, RPS21, RPS17, HTR1E, RPS26
Column: es5c05051_si_001.pdf-0-S3_S4

Paper: PMC12312089
